Paper: PMC9729111
Gene lists read by software from the paper's tables and supplementary files (Rummagene). Names were converted to human gene symbols, whatever the organism studied; row order is not kept.

Column: 41588_2022_Article_1233.nxml--Nearest_gene; 41588_2022_1233_MOESM4_ESM.xlsx-ST17-Unnamed_1
Caption: statistics with the current analysis, yielding 38 additional new loci at genome-wide significance (Table **2**)  New loci for CAD from meta-analysis with Biobank JapanCCDC30KIAA0040AAK1CXCR4PDE1AATP1B3MECOMGNPDA2LOC285696SKP2SGCDTFAP2BTRAF3IP2–AS1HBS1LPDE1CSEMA3CZKSCAN1LINC00599DOCK8GPSM1ARHGAP21NRP1TCF7L2AFAP1L2PPP2R1BACVRL1CNPY2PAWRCDK8GP2XPO6DYNLRB2PIP4K2BTIMP2WDR87RRP1BSYN3PNPLA3
Genes (35): AAK1, ACVRL1, AFAP1L2, ARHGAP21, ATP1B3, CCDC30, CDK8, CNPY2, CXCR4, DOCK8, DYNLRB2, GNPDA2, GP2, GPSM1, HBS1L, KIAA0040, MECOM, NRP1, PAWR, PDE1A, PDE1C, PIP4K2B, PNPLA3, PPP2R1B, RRP1B, SEMA3C, SGCD, SKP2, SYN3, TCF7L2, TFAP2B, TIMP2, WDR87, XPO6, ZKSCAN1

Column: 41588_2022_1233_MOESM4_ESM.xlsx-ST3-Unnamed_1
Caption: Participants were largely (>95%) of European ancestry and 46% were female (Supplementary Table **1**)  Supplementary Tables 1–35
Genes (197): ABCG8, ABHD2, ABO, ACER2, ACVR2A, ADAMTS7, ANGPTL4, ANKRD13B, ANKRD55, APOB, APOE, ARHGAP15, ARHGAP26, ARHGAP42, ARHGEF12, ARHGEF26, ARVCF, ATP2B1, ATXN2, B9D2, BCAS3, BLTP3A, BMAL1, BMP1, BSND, C1S, C5, CABIN1, CAVIN1, CCM2, CDC123, CDH13, CELSR2, CENPW, CETP, CFAP161, CFDP1, CFTR, CMIP, CNNM2, COG5, COL4A1, COL4A2, CPLX4, CTAGE1, CXCL12, DAB2IP, DHX38, DMXL1, DNAH10, DOCK5, DOCK9, EDNRA, EIF2B2, ELL, EXOC3L2, FBN2, FDX1, FER, FES, FGD5, FGD6, FGF1, FGF5, FHL3, FHL5, FIGN, FLT1, FN1, FNDC3B, FOXC1, GEM, GIGYF2, GOSR2, GUCY1A1, HDAC9, HDGFL1, HHAT, HHIPL1, HMGCR, HNF1A, HNRNPUL1, HTRA1, IGF2BP1, IL6R, ITGA1, ITIH4, JCAD, KAT2A, KCNK5, KDF1, KLF4, LAMB2, LDLR, LIPA, LIPC, LIPG, LNX1, LPA, LPL, MACC1, MAD1L1, MAD2L1, MAFB, MAGI3, MAP1S, MAP3K1, MAP9, MC4R, MCL1, MIA3, MICA, MMP13, MMP24, MORF4L1, MRAS, MTAP, MYH11, MYO9B, N4BP2L2, NAT2, NBEAL1, NCOA6, NGF, NME7, NOS3, OSM, OTUD7B, PALLD, PARP12, PCSK9, PECAM1, PHACTR1, PID1, PLCE1, PLCG2, PLEKHG1, PLG, PLPP3, PPP2R3A, PRDM16, PREX1, PRIM2, PRKCE, PTK7, R3HCC1L, RAC1, RASGEF1B, REST, RGL3, RRBP1, RSPH6A, SAP130, SCARB1, SCUBE1, SERPINA1, SERPINH1, SHROOM3, SIPA1, SKI, SLC18A1, SLC22A1, SLC22A2, SLC2A12, SMAD3, SMAD7, SMG6, SPECC1L, SREBF1, SRFBP1, ST3GAL4, STN1, SWAP70, TBX20, TBX3, TCF21, TENT5A, TGFB1, TMEM41B, TNS1, TRIB1, TRIM5, TSPAN14, UMPS, UNC13D, VEGFA, VPS11, WIPI1, WT1, ZC3HC1, ZEB2, ZHX3, ZNF335, ZNF652, ZNF827, ZNF831, ZPR1

Column: 41588_2022_1233_MOESM4_ESM.xlsx-ST5-Unnamed_2
Caption: Participants were largely (>95%) of European ancestry and 46% were female (Supplementary Table **1**)  Supplementary Tables 1–35
Genes (198): ABCG8, ABHD2, ABO, ACER2, ACVR2A, ADAMTS7, ADGRB3, ANGPTL4, ANKRD13B, ANKRD55, APOB, APOE, ARHGAP15, ARHGAP26, ARHGAP42, ARHGEF12, ARHGEF26, ARVCF, ATP2B1, ATXN2, B9D2, BCAS3, BLTP3A, BMAL1, BMP1, BSND, C1S, C5, CABIN1, CAVIN1, CCM2, CDC123, CDH13, CELSR2, CENPW, CETP, CFAP161, CFDP1, CFTR, CMIP, CNNM2, COG5, COL4A1, COL4A2, CPLX4, CTAGE1, CXCL12, DAB2IP, DHX38, DMXL1, DNAH10, DOCK5, DOCK9, EDNRA, EIF2B2, ELL, EXOC3L2, FBN2, FDX1, FER, FES, FGD5, FGD6, FGF1, FGF5, FHL3, FHL5, FIGN, FLT1, FN1, FNDC3B, FOXC1, GEM, GIGYF2, GOSR2, GUCY1A1, HDAC9, HDGFL1, HHAT, HHIPL1, HMGCR, HNF1A, HNRNPUL1, HTRA1, IGF2BP1, IL6R, IRS1, ITGA1, ITIH4, JCAD, KAT2A, KCNK5, KDF1, KLF4, LAMB2, LDLR, LIPA, LIPC, LIPG, LNX1, LPA, LPL, MACC1, MAD1L1, MAD2L1, MAFB, MAGI3, MAP1S, MAP3K1, MAP9, MC4R, MCL1, MIA3, MICA, MMP13, MMP24, MORF4L1, MRAS, MTAP, MYH11, MYO9B, N4BP2L2, NAT2, NBEAL1, NCOA6, NME7, NOS3, OSM, OTUD7B, PALLD, PARP12, PCSK9, PECAM1, PHACTR1, PID1, PLCE1, PLCG2, PLEKHG1, PLG, PLPP3, PPP2R3A, PRDM16, PREX1, PRIM2, PRKCE, PTK7, R3HCC1L, RAC1, RASGEF1B, REST, RGL3, RRBP1, RSPH6A, SAP130, SCARB1, SCUBE1, SERPINA1, SERPINH1, SHROOM3, SIPA1, SKI, SLC18A1, SLC22A1, SLC22A2, SLC2A12, SMAD3, SMAD7, SMG6, SPECC1L, SREBF1, SRFBP1, ST3GAL4, STN1, SWAP70, TBX20, TBX3, TCF21, TENT5A, TGFB1, TMEM41B, TNS1, TRIB1, TRIM5, TSPAN14, UMPS, UNC13D, VEGFA, VPS11, WIPI1, WT1, ZC3HC1, ZEB2, ZHX3, ZNF335, ZNF652, ZNF827, ZNF831, ZPR1

Column: 41588_2022_1233_MOESM4_ESM.xlsx-ST18-Unnamed_5
Caption: Participants were largely (>95%) of European ancestry and 46% were female (Supplementary Table **1**)  Supplementary Tables 1–35
Genes (41): ANGPTL4, APOE, B9D2, C1S, CCM2, CFTR, COQ10A, DAGLB, FN1, GEM, GPSM1, HNF1A, ITGB5, KCNJ13, LAMB2, LIPA, LOXL4, LPL, MCM7, MTMR11, NME7, PCSK9, PNPLA3, PRDM16, REST, RGL3, RRBP1, RRP1B, SCUBE1, SERPINA1, SH2B3, SLC22A1, STAT2, SWAP70, TNS1, TRIM5, UNC13D, VPS11, XPO6, ZC3HC1, ZNF3

Column: 41588_2022_1233_MOESM4_ESM.xlsx-ST20-Unnamed_6
Caption: Participants were largely (>95%) of European ancestry and 46% were female (Supplementary Table **1**)  Supplementary Tables 1–35
Genes (109): ABCG8, ABO, ACER2, ACVRL1, AFAP1L2, ANGPTL4, ANKRD13B, APOE, ARVCF, ATXN2, BMAL1, BMP1, C1S, CDC123, CELSR2, CETP, CFAP161, COL4A2, CTAGE1, CXCR4, DAB2IP, DOCK5, DYNLRB2, EDNRA, EIF2B2, ELL, FDX1, FER, FES, FGD6, FGF5, FHL3, FLT1, FN1, FOXC1, GEM, HBS1L, HDAC9, HDGFL1, HHAT, HHIPL1, HMGCR, HNF1A, HTRA1, IL6R, ITGA1, ITIH4, JCAD, KCNK5, KDF1, KLF4, LDLR, LIPA, LIPC, LIPG, LNX1, MAD1L1, MAFB, MAP1S, MAP3K1, MICA, MMP13, MRAS, MYH11, MYO9B, NOS3, NRP1, OSM, PALLD, PARP12, PCSK9, PECAM1, PHACTR1, PID1, PLCG2, PLPP3, PNPLA3, PRDM16, PREX1, PRKCE, RAC1, REST, RRBP1, RSPH6A, SAP130, SCARB1, SEMA3C, SERPINH1, SHROOM3, SIPA1, SKI, SMAD3, SMAD7, ST3GAL4, TBX20, TCF21, TCF7L2, TFAP2B, TNS1, TRIB1, TSPAN14, UMPS, VEGFA, WIPI1, WT1, ZEB2, ZHX3, ZNF827, ZPR1

Column: 41588_2022_1233_MOESM4_ESM.xlsx-ST22-Unnamed_5
Caption: Participants were largely (>95%) of European ancestry and 46% were female (Supplementary Table **1**)  Supplementary Tables 1–35
Genes (46): ANGPTL4, APOE, ATXN2, CDC123, CFAP161, COL4A2, DYNLRB2, EIF2B2, ELL, FDX1, HDAC9, HMGCR, HNF1A, HTRA1, ITGA1, ITIH4, JCAD, KCNK5, KDF1, KLF4, LIPC, LIPG, LNX1, MAFB, MAP3K1, MYO9B, NOS3, OSM, PALLD, PARP12, PCSK9, PHACTR1, PRKCE, RRBP1, SAP130, SCARB1, SIPA1, SKI, SMAD3, SORT1, TCF21, TIMP2, TRIB1, VEGFA, ZEB2, ZPR1

Column: 41588_2022_1233_MOESM4_ESM.xlsx-ST22-Unnamed_12
Caption: Participants were largely (>95%) of European ancestry and 46% were female (Supplementary Table **1**)  Supplementary Tables 1–35
Genes (12): CAMK1D, EIF2B2, LIPC, MYO9B, NBEAL1, OSR1, PHACTR1, RDX, SAP130, SFMBT1, SORT1, TWIST1

Column: 41588_2022_1233_MOESM4_ESM.xlsx-ST22-Unnamed_16
Caption: Participants were largely (>95%) of European ancestry and 46% were female (Supplementary Table **1**)  Supplementary Tables 1–35
Genes (12): APOA5, EIF2B2, ITGA1, JCAD, LIPC, MAFB, NBEAL1, NOS3, PHACTR1, SLC5A3, SORT1, TWIST1

Column: 41588_2022_1233_MOESM4_ESM.xlsx-ST27-Unnamed_11
Caption: Participants were largely (>95%) of European ancestry and 46% were female (Supplementary Table **1**)  Supplementary Tables 1–35
Genes (96): ADAMTS7, ARHGAP42, ARHGEF26, ARVCF, ATP1B3, ATP2B1, AXL, B9D2, BCAR1, BLTP3A, BMP1, BSND, CABIN1, CAMK1D, CARF, CCDC30, CCDC97, CDH13, CDK8, CENPW, CETP, CNPY2, CXCR4, DAB2IP, DMPK, DMWD, DOCK8, DRC3, EIF2B2, FGD6, FHL3, FURIN, GGCX, HAPLN3, HHIPL1, HMBS, HSF2BP, ICA1L, IL6R, LDLR, LIPA, LIPC, LMAN1, MAP1S, MFGE8, MLH3, MORF4L1, MRAS, MTAP, MYO9B, MYPOP, N4BP2L2, NBEAL1, NFU1, NME7, NT5C2, NUDT5, OSR1, PAN2, PCSK9, PDGFD, PDXK, PHACTR1, PHYHIP, POLR2B, PPCS, PRKAR1A, PSRC1, PTK7, RDX, RRP1B, SEMA5A, SF3A3, SFMBT1, SHROOM3, SLC2A12, SNRPC, SORT1, SREBF1, STAT2, SUSD2, TAF6, TCF21, TGFB1, TMEM125, TMEM170A, TOM1L2, TWIST1, UMPS, UTP11, WASF3, XPO6, ZKSCAN1, ZNF652, ZNF664, ZNF827

Column: 41588_2022_1233_MOESM4_ESM.xlsx-ST29-Unnamed_3
Caption: Participants were largely (>95%) of European ancestry and 46% were female (Supplementary Table **1**)  Supplementary Tables 1–35
Genes (30): ABCG8, ADAMTS7, ANGPTL4, APOB, APOC3, APOE, CETP, CXCL12, EDN1, EDNRA, F7, FN1, GUCY1A1, HDAC9, HMGCR, IL6R, JCAD, LDLR, LIPA, LPA, LPL, MC4R, NOS3, PCSK9, SMAD3, SORT1, TCF21, TRIB1, VEGFA, ZC3HC1

Column: 41588_2022_1233_MOESM4_ESM.xlsx-ST29-Unnamed_4
Caption: Participants were largely (>95%) of European ancestry and 46% were female (Supplementary Table **1**)  Supplementary Tables 1–35
Genes (27): ABCG8, ADAMTS7, ANGPTL4, APOB, APOC3, APOE, CETP, CXCL12, EDNRA, F10, FN1, GUCY1A1, HMGCR, IL6R, JCAD, LDLR, LIPA, LPL, MC4R, NOS3, PCSK9, PHACTR1, SMAD3, TCF21, TRIB1, VEGFA, ZC3HC1

Column: 41588_2022_1233_MOESM4_ESM.xlsx-ST29-Unnamed_6
Caption: Participants were largely (>95%) of European ancestry and 46% were female (Supplementary Table **1**)  Supplementary Tables 1–35
Genes (28): ABCG8, ADAMTS7, ANGPTL4, APOB, APOE, CELSR2, CETP, EDNRA, FN1, GUCY1A1, HDAC9, HMGCR, IL6R, JCAD, LDLR, LIPA, LPA, LPL, MC4R, NOS3, PCSK9, PHACTR1, SMAD3, TCF21, TRIB1, VEGFA, ZC3HC1, ZPR1

Column: 41588_2022_1233_MOESM4_ESM.xlsx-ST29-Unnamed_7; 41588_2022_1233_MOESM4_ESM.xlsx-ST31-Unnamed_8
Caption: Participants were largely (>95%) of European ancestry and 46% were female (Supplementary Table **1**)  Supplementary Tables 1–35
Genes (7): ANGPTL4, GUCY1A1, LDLR, LPA, LPL, NOS3, PCSK9

Column: 41588_2022_1233_MOESM4_ESM.xlsx-ST29-Unnamed_8
Caption: Participants were largely (>95%) of European ancestry and 46% were female (Supplementary Table **1**)  Supplementary Tables 1–35
Genes (9): APOB, APOE, LIPA, LPL, MC4R, PCSK9, PLG, SARS1, SMAD3

Column: 41588_2022_1233_MOESM4_ESM.xlsx-ST29-Unnamed_9
Caption: Participants were largely (>95%) of European ancestry and 46% were female (Supplementary Table **1**)  Supplementary Tables 1–35
Genes (11): ANGPTL4, APOB, APOC3, CETP, F10, HMGCR, IL6R, LDLR, LPA, NOS3, PCSK9

Column: 41588_2022_1233_MOESM4_ESM.xlsx-ST29-Unnamed_10
Caption: Participants were largely (>95%) of European ancestry and 46% were female (Supplementary Table **1**)  Supplementary Tables 1–35
Genes (7): ADAMTS7, ANGPTL4, APOE, FN1, LIPA, PCSK9, ZC3HC1

Column: 41588_2022_1233_MOESM4_ESM.xlsx-ST29-Unnamed_11
Caption: Participants were largely (>95%) of European ancestry and 46% were female (Supplementary Table **1**)  Supplementary Tables 1–35
Genes (30): ABCG5, ACTA2, ANGPTL4, APOA1, APOB, APOE, CETP, CTSH, CXCL12, EDNRA, F10, FN1, GUCY1A1, HDAC9, IL6R, JCAD, LDLR, LPL, MC4R, NOS3, PCSK9, PHACTR1, PLG, POLK, SMAD3, SORT1, TCF21, TRIB1, UBE2H, VEGFA

Column: 41588_2022_1233_MOESM4_ESM.xlsx-ST29-Unnamed_12
Caption: Participants were largely (>95%) of European ancestry and 46% were female (Supplementary Table **1**)  Supplementary Tables 1–35
Genes (30): ABCG8, AMPD2, APOC1, APOC3, ARHGAP10, ATIC, CCBE1, CERT1, CHRNA3, CHRNB2, CSGALNACT1, CX3CL1, GFOD1, GUCY1B1, HS1BP3, IGF2R, KLHDC10, LIPA, MAP2K7, MCF2L, NSMCE2, SLC29A1, SLC2A12, SMAD6, SMARCA4, SMARCD3, SVIL, TWIST1, USP24, ZNF32

Column: 41588_2022_1233_MOESM4_ESM.xlsx-ST29-Unnamed_17
Caption: Participants were largely (>95%) of European ancestry and 46% were female (Supplementary Table **1**)  Supplementary Tables 1–35
Genes (17): ADAMTS7, ANGPTL4, APOB, APOE, CXCL12, EDNRA, FN1, LDLR, LIPA, LPL, MC4R, NOS3, PHACTR1, PLG, TCF21, TRIB1, VEGFA

Column: 41588_2022_1233_MOESM4_ESM.xlsx-ST31-Unnamed_7
Caption: Participants were largely (>95%) of European ancestry and 46% were female (Supplementary Table **1**)  Supplementary Tables 1–35
Genes (232): AAK1, ABCG8, ABHD2, ABO, ACER2, ACVR2A, ACVRL1, ADAMTS7, AFAP1L2, ANGPTL4, ANKRD13B, ANKRD55, APOB, APOE, ARHGAP15, ARHGAP21, ARHGAP26, ARHGAP42, ARHGEF12, ARHGEF26, ARVCF, ATP1B3, ATP2B1, ATXN2, B9D2, BCAS3, BLTP3A, BMAL1, BMP1, BSND, C1S, C5, CABIN1, CAVIN1, CCDC30, CCM2, CDC123, CDH13, CDK8, CELSR2, CENPW, CETP, CFAP161, CFDP1, CFTR, CMIP, CNNM2, CNPY2, COG5, COL4A1, COL4A2, CPLX4, CTAGE1, CXCL12, CXCR4, DAB2IP, DHX38, DMXL1, DNAH10, DOCK5, DOCK8, DOCK9, DYNLRB2, EDNRA, EIF2B2, ELL, EXOC3L2, FBN2, FDX1, FER, FES, FGD5, FGD6, FGF1, FGF5, FHL3, FHL5, FIGN, FLT1, FN1, FNDC3B, FOXC1, GEM, GIGYF2, GNPDA2, GOSR2, GP2, GPSM1, GUCY1A1, HBS1L, HDAC9, HDGFL1, HHAT, HHIPL1, HMGCR, HNF1A, HNRNPUL1, HTRA1, IGF2BP1, IL6R, ITGA1, ITIH4, JCAD, KAT2A, KCNK5, KDF1, KIAA0040, KLF4, LAMB2, LDLR, LIPA, LIPC, LIPG, LNX1, LPA, LPL, MACC1, MAD1L1, MAD2L1, MAFB, MAGI3, MAP1S, MAP3K1, MAP9, MC4R, MCL1, MECOM, MIA3, MICA, MMP13, MMP24, MORF4L1, MRAS, MTAP, MYH11, MYO9B, N4BP2L2, NAT2, NBEAL1, NCOA6, NGF, NME7, NOS3, NRP1, OSM, OTUD7B, PALLD, PARP12, PAWR, PCSK9, PDE1A, PDE1C, PECAM1, PHACTR1, PID1, PIP4K2B, PLCE1, PLCG2, PLEKHG1, PLG, PLPP3, PNPLA3, PPP2R1B, PPP2R3A, PRDM16, PREX1, PRIM2, PRKCE, PTK7, R3HCC1L, RAC1, RASGEF1B, REST, RGL3, RRBP1, RRP1B, RSPH6A, SAP130, SCARB1, SCUBE1, SEMA3C, SERPINA1, SERPINH1, SGCD, SHROOM3, SIPA1, SKI, SKP2, SLC18A1, SLC22A1, SLC22A2, SLC2A12, SMAD3, SMAD7, SMG6, SPECC1L, SREBF1, SRFBP1, ST3GAL4, STN1, SWAP70, SYN3, TBX20, TBX3, TCF21, TCF7L2, TENT5A, TFAP2B, TGFB1, TIMP2, TMEM41B, TNS1, TRIB1, TRIM5, TSPAN14, UMPS, UNC13D, VEGFA, VPS11, WDR87, WIPI1, WT1, XPO6, ZC3HC1, ZEB2, ZHX3, ZKSCAN1, ZNF335, ZNF652, ZNF827, ZNF831, ZPR1

Column: 41588_2022_1233_MOESM4_ESM.xlsx-ST31-Unnamed_9
Caption: Participants were largely (>95%) of European ancestry and 46% were female (Supplementary Table **1**)  Supplementary Tables 1–35
Genes (32): ACVRL1, APOB, APOE, BRCA2, CASQ2, CCM2, CD36, CDK8, COL4A1, CRYAB, FBN2, GATA6, HNF1A, HPS1, HTRA1, LIPA, LMAN1, LPL, MC4R, MECOM, PCSK9, PLG, POLG, SARS1, SCARB1, SGCD, SLC19A2, SMAD3, SYN3, TBX4, TFAP2B, TUBB1

Column: 41588_2022_1233_MOESM4_ESM.xlsx-ST31-Unnamed_10
Caption: Participants were largely (>95%) of European ancestry and 46% were female (Supplementary Table **1**)  Supplementary Tables 1–35
Genes (15): ANGPTL4, APOB, APOC3, CETP, F10, GLP1R, HMGCR, IL6R, LDLR, LPA, MMP12, NOS3, NPC1L1, PCSK9, PDE3A

Column: 41588_2022_1233_MOESM4_ESM.xlsx-ST31-Unnamed_11
Caption: Participants were largely (>95%) of European ancestry and 46% were female (Supplementary Table **1**)  Supplementary Tables 1–35
Genes (39): ADAMTS7, ANGPTL4, APOE, ARHGEF26, B9D2, C1S, CCM2, CFTR, DAGLB, FN1, GEM, GPSM1, HNF1A, ITGB5, KCNJ13, LAMB2, LIPA, LOXL4, LPL, NME7, PCSK9, PNPLA3, PRDM16, REST, RGL3, RRBP1, RRP1B, SCUBE1, SERPINA1, SH2B3, SLC22A1, SUSD2, SWAP70, TNS1, TRIM5, UNC13D, VPS11, XPO6, ZC3HC1

Column: 41588_2022_1233_MOESM4_ESM.xlsx-ST31-Unnamed_12
Caption: Participants were largely (>95%) of European ancestry and 46% were female (Supplementary Table **1**)  Supplementary Tables 1–35
Genes (231): AAK1, ABCG5, ACTA2, ACVR2A, ACVRL1, AFAP1L2, AFF4, AHI1, ALDH2, ANGPTL4, ANKS1A, ANTXR2, ANXA11, APOA1, APOB, APOE, APOM, ARHGAP15, ARHGAP21, ARHGAP42, ARHGEF12, ARHGEF26, ARNT, ATP1B1, ATP2B1, BASP1, BCAR1, BCL11A, BMAL1, BMP1, BMPR2, BST2, C1QTNF1, CABIN1, CAMK1D, CBX5, CCM2, CD36, CDH13, CDK8, CDKN2A, CDYL2, CEL, CENPW, CETP, CFTR, CHD4, CLDN5, COL4A1, CRYAB, CTSH, CXCL12, CYP17A1, CYP46A1, DAB2IP, DENND2B, DENND4C, DHODH, DMXL1, DOCK5, DOCK9, DST, ECM1, EDNRA, F10, FBN2, FBXL20, FER, FGD5, FGD6, FGF1, FHL5, FIGN, FIP1L1, FLT1, FN1, FNDC3B, FOXC1, FRY, FURIN, GATA6, GEM, GGCX, GIGYF2, GNAS, GPRC5B, GUCY1A1, HDAC9, HEG1, HIPK2, HNF1A, HTRA1, IGF2R, IGFBP7, IL6R, IL6ST, INPP5B, ISYNA1, ITGA1, ITGB3, ITGB8, ITSN1, JCAD, JUN, KANK1, KCNK17, KIAA0040, KLF4, LAMB2, LDLR, LIF, LIMS2, LIPC, LIPG, LOX, LOXL4, LPL, MAD1L1, MAFB, MAGI3, MAP3K1, MC4R, MCAM, MECOM, MESD, MFGE8, MIA3, MMP13, MRAS, MTHFD1L, MYH11, MYO9B, NCOA6, NCOR2, NFIB, NGF, NISCH, NOS3, NOTCH1, NR3C1, NRP1, NUPR1, P3H1, PAFAH1B1, PALLD, PCM1, PCSK9, PDE1A, PDE1C, PDE3A, PDE5A, PDGFD, PGF, PHACTR1, PHB1, PID1, PLCE1, PLCG1, PLCG2, PLG, PLPP3, PLTP, PNPLA3, POLK, PPP1R12A, PPP1R14A, PRDM16, PRKAR2B, PRKCE, PRL, RAC1, RASGEF1B, RDX, RELA, REV3L, RRBP1, SCUBE1, SDC1, SEMA5A, SEPTIN11, SERPINA1, SERPINH1, SGCD, SH3PXD2A, SIK1, SKI, SKP2, SMAD1, SMAD3, SMAD7, SMARCC2, SMURF2, SORT1, SREBF1, SSH2, ST3GAL4, STAG1, STAT3, STOM, SWAP70, TBX2, TBX20, TBX3, TCF21, TCF7L2, TENT5A, TFAP2B, TGFB1, TIMP3, TIPARP, TNKS, TNS1, TRIB1, TRIM47, TRIM5, UBC, UBE2H, UBR2, UBXN4, UTP25, VASP, VEGFA, WASF2, WIPI1, WT1, YIPF7, ZBTB38, ZEB2, ZKSCAN1, ZNF532, ZNFX1

Column: 41588_2022_1233_MOESM4_ESM.xlsx-ST31-Unnamed_13
Caption: Participants were largely (>95%) of European ancestry and 46% were female (Supplementary Table **1**)  Supplementary Tables 1–35
Genes (228): ABCG8, ACAA2, ACER2, ADRB1, AEBP2, ALDH1A2, AMPD2, ANTXR1, APOC1, APOC3, ARFGAP3, ARFGEF2, ARHGAP10, ARHGEF16, ARID1A, ARRB1, ATIC, ATXN2, AVL9, AXL, BCAS3, BCL9L, BPTF, BST2, C1S, C1orf54, CASQ2, CAVIN1, CCBE1, CCDC73, CCNL1, CD40, CDK2, CDK5RAP2, CDKN2B, CERT1, CHRNA3, CHRNB2, CLN3, CMIP, CNNM2, COL4A2, COMT, CSGALNACT1, CTIF, CX3CL1, CXCR4, CYP3A4, CYTH1, CYTH3, DAG1, DDX24, DFFB, DHX36, DISP1, DNER, DOCK8, DSTN, DYNC2H1, DYNLRB2, ECM1, ECT2, EGFL7, EIF2B1, EIF2B2, EML1, ERCC1, FARP1, FBXL17, FDX1, FES, FGF1, FHL3, FOXJ3, FYN, GALNT4, GFOD1, GGT5, GIT1, GMDS, GNB1, GNPDA2, GRB14, GRB2, GUCY1B1, HBP1, HDGFL1, HERPUD2, HHAT, HIPK1, HP, HS1BP3, HSPA1A, HSPB2, IBTK, IGF2R, INPP5D, IRF1, ITCH, ITGA5, ITGB1, ITPRID2, KALRN, KCNK5, KCTD9, KLHDC10, KYNU, LASP1, LIPA, LMAN1, MAD2L1, MAFK, MAP1S, MAP2K7, MARVELD1, MBD5, MCF2L, MED7, MIER3, MMP3, MPDZ, MSRA, MYB, MYO10, MYSM1, NADK2, NBEAL1, NDE1, NME7, NPEPL1, NR2C2, NR4A1, NSMCE2, OGDH, OSM, OSR1, P2RX4, PAN3, PARP12, PAWR, PBRM1, PDS5B, PELO, PGR, PIK3CB, PLEKHG1, POLG, PPP2R3A, PRDM8, PRKAA2, PRKG2, PRTFDC1, PSD3, QTMAN, RAB23, RABGAP1L, RAD23B, RAI1, RBBP8, RBM39, REL, REST, RNF6, RRP1B, SBF2, SCARB1, SCFD2, SEMA3C, SH3RF1, SHROOM3, SIPA1, SIPA1L3, SLC12A2, SLC22A3, SLC29A1, SLC2A12, SLC38A9, SLC5A3, SLK, SMAD6, SMARCA4, SMARCD3, SMG6, SNCAIP, SORBS3, SPRY4, SRBD1, SRF, STARD5, STOM, SVIL, SWAP70, SYN3, TACC2, TAS2R1, TBC1D12, TCF7L1, TEAD1, TEX2, TFAP2D, TFDP2, THUMPD1, TIRAP, TLCD5, TMBIM1, TMEM196, TNFAIP8, TOP1, TRIM22, TRMT11, TSC1, TSPAN14, TWIST1, UFL1, UPF1, UPF2, USP24, VEZT, VIRMA, VTI1A, WDR33, WDR59, WNT2, WNT9B, ZNF32, ZNF652, ZNF76, ZNF827

Column: 41588_2022_1233_MOESM4_ESM.xlsx-ST31-Unnamed_18
Caption: Participants were largely (>95%) of European ancestry and 46% were female (Supplementary Table **1**)  Supplementary Tables 1–35
Genes (74): AAK1, ACVRL1, ADAMTS7, AFAP1L2, ANGPTL4, APOB, APOE, ARHGAP42, ARID1A, ARVCF, BCAR1, BCAS3, BMAL1, CAVIN1, CCM2, CDK8, COL4A1, CTAGE1, CXCL12, CXCR4, CYP17A1, DAGLB, EDNRA, FLT1, FN1, FOXA3, GIGYF2, GPSM1, HBS1L, HNF1A, HSF2BP, ILRUN, IRS1, LDLR, LIPA, LIPC, LIPG, LOX, LPL, MAP3K11, MC4R, MECOM, MMP13, MYH11, NCOA6, NGF, NOS3, NRP1, OSM, PECAM1, PHACTR1, PIP4K2B, PLCE1, PLCG2, PLG, PLPP3, PLTP, PNPLA3, REST, SAP130, SCARB1, SEMA3C, SEMA5A, SGCD, SLC19A2, SMAD7, TBX20, TBX3, TCF21, TGFB1, TRIB1, VAMP8, VEGFA, WT1

Column: 41588_2022_1233_MOESM4_ESM.xlsx-ST31-Unnamed_19
Caption: Participants were largely (>95%) of European ancestry and 46% were female (Supplementary Table **1**)  Supplementary Tables 1–35
Genes (188): AAK1, ABCG8, ACER2, ACVR2A, ACVRL1, ADAMTS7, AFAP1L2, ANGPTL4, APOB, APOC3, APOE, ARHGAP15, ARHGAP21, ARHGAP42, ARHGEF12, ARHGEF26, ARID1A, ARVCF, ATP1B3, ATP2B1, ATXN2, BCAR1, BCAS3, BLTP3A, BMAL1, BMP1, C1S, C5, CABIN1, CAMK1D, CAVIN1, CCM2, CDH13, CDK8, CENPW, CETP, CFTR, COL4A1, CRYAB, CXCL12, CXCR4, DAB2IP, DMXL1, DNAH10, DOCK5, DOCK8, DOCK9, DYNLRB2, EDNRA, F10, FBN2, FER, FES, FGD5, FGD6, FGF1, FHL3, FHL5, FIGN, FLT1, FN1, FNDC3B, FOXC1, GEM, GGCX, GIGYF2, GNPDA2, GPSM1, GUCY1A1, HBS1L, HDGFL1, HHAT, HHIPL1, HMGCR, HNF1A, HTRA1, IL6R, IRS1, ITGA1, ITGB3, JCAD, KCNK5, KIAA0040, KLF4, LAMB2, LDLR, LIPA, LIPC, LIPG, LMAN1, LOX, LOXL4, LPL, MAD1L1, MAFB, MAGI3, MAP1S, MAP3K1, MC4R, MECOM, MIA3, MMP13, MRAS, MTAP, MYH11, MYO9B, N4BP2L2, NBEAL1, NCOA6, NGF, NME7, NOS3, NRP1, OSM, OSR1, PALLD, PARP12, PAWR, PCSK9, PDE1A, PDE1C, PDE3A, PDGFD, PECAM1, PHACTR1, PID1, PIP4K2B, PLCE1, PLCG2, PLEKHG1, PLG, PLPP3, PLTP, PNPLA3, PPP2R3A, PRDM16, PRKCE, PTK7, RASGEF1B, REST, RGL3, RRBP1, RRP1B, SAP130, SCARB1, SCUBE1, SEMA3C, SEMA5A, SERPINA1, SERPINH1, SGCD, SHROOM3, SIPA1, SKI, SKP2, SLC2A12, SLC5A3, SMAD3, SMAD7, SMG6, SREBF1, ST3GAL4, SWAP70, SYN3, TBX20, TBX3, TCF21, TCF7L2, TENT5A, TFAP2B, TGFB1, TIPARP, TNS1, TRIB1, TRIM5, TSPAN14, UMPS, UNC13D, VEGFA, VPS11, WIPI1, WT1, XPO6, ZC3HC1, ZEB2, ZKSCAN1, ZNF652, ZNF827

Column: 41588_2022_1233_MOESM4_ESM.xlsx-ST34-Unnamed_2
Caption: Participants were largely (>95%) of European ancestry and 46% were female (Supplementary Table **1**)  Supplementary Tables 1–35
Genes (34): ABCC6, ACVRL1, ADAMTS13, AGPAT2, APOA1, APOA5, APOB, APOC3, APOE, CCM2, CD36, CDK8, COL4A1, DBH, F5, F7, FBN2, GATA6, HPS1, HTRA1, ITGB3, KCNH2, LIPA, LMAN1, LPL, MC4R, NOS3, NOTCH1, PLG, SARS1, SCARB1, SMAD3, TBX4, TFAP2B

Column: 41588_2022_1233_MOESM4_ESM.xlsx-ST35-Unnamed_1
Caption: Participants were largely (>95%) of European ancestry and 46% were female (Supplementary Table **1**)  Supplementary Tables 1–35
Genes (92): AAK1, ABCG5, ABCG8, ACVRL1, ADAMTS7, AFAP1L2, ANGPTL4, APOB, APOE, ARHGAP42, ARID1A, ARIH2, ARVCF, ATXN2, BCAR1, BCAS3, BMAL1, BSND, CAVIN1, CCDC30, CCM2, CDK8, COL4A1, CTAGE1, CXCL12, CXCR4, CYP17A1, DAGLB, DYNC1I2, EDNRA, FES, FLT1, FN1, FOXA3, FURIN, GIGYF2, GPSM1, GUCY1A1, GUCY1B1, HBS1L, HNF1A, HSF2BP, ILRUN, IRS1, LAMB2, LDLR, LIPA, LIPC, LIPG, LOX, LPL, MAP3K1, MARK4, MC4R, MECOM, MMP13, MYH11, NCOA6, NGF, NOS3, NRP1, OSM, P3H1, PCSK9, PECAM1, PEMT, PHACTR1, PIP4K2B, PLCE1, PLCG2, PLG, PLPP3, PLTP, PNPLA3, REST, SAP130, SCARB1, SEMA3C, SEMA5A, SGCD, SH2B3, SLC19A2, SMAD7, SREBF1, TBX20, TBX3, TCF21, TGFB1, TRIB1, VAMP8, VEGFA, WT1
